Paper: PMC5244706
Source: Rummagene, which extracts columns of genes from supplementary tables. Genes are given as human symbols even where the study used another organism, and not in the table's order.

Column: 13059_2016_Article_1140.nxml--Module_gene_number
Caption: among virus-infected samples, we applied weighted gene co-expression network analysis (WGCNA) [30] to the 81**2**  WGCNA module summary and functional enrichmentsPink (100)PLEKHCKFGRTLR4Blue (726)SP100DTX3LGIMAP4OAS3Black (117)GNA13PICALMCREB1LARP4Magenta (85)VCPIP1MIER1CD2APARAP2Yellow (189)ITGA5C8orf47OXSR1ITPRIPL2Green (179)RPL3EEF2RPS14RPL4Brown (203)CDH26ALOX15FETUBVWFRed (164)CAP1VASPDIAPH1TMBIM1Turquoise (1,615)ARMC2CAPSLEFCAB6ANKRD66
Genes (36): RPL3, EFCAB6, GIMAP4, CD2AP, TMBIM1, CAPSL, SP100, ITPRIPL2, FETUB, DIAPH1, EEF2, ERICH5, CAP1, ARMC2, FGR, CREB1, MIER1, ITGA5, OAS3, ALOX15, CDH26, GNA13, TLR4, VCPIP1, LARP4, ANKRD66, VASP, HCK, RPL4, ARAP2, PICALM, OXSR1, VWF, RPS14, PLEK, DTX3L

Column: 13059_2016_1140_MOESM1_ESM.xls-STable_6-Table_S6_HRV_in_vitro_DEGs
Genes (1799): OSCP1, S100A4, MB, ERICH5, ADGB, IFIH1, PRODH, MYDGF, IFNL3, PAG1, IL22RA1, PKP3, CTTNBP2NL, SLC5A5, CCDC78, CPD, IFITM1, DEFB1, IL1RN, BCL2L15, SLC16A4, LOX, HOATZ, FANK1, MCUB, KLF4, SNTN, MAPK10, KIF6, C1orf141, MORN1, NSUN7, CSRNP2, FNDC3A, IRF1, TSPAN7, IGFBP3, TAP2, LYPD3, ZC3HAV1, ADAM28, MST1R, OAS2, GMPR, EPSTI1, CIB1, DRC4, PECR, SECTM1, CNIH2, TNFAIP6, USP2, TRIM2, KCNH3, EEF1A1, LIF, BTN3A2, ROS1, C21orf58, ARL5B, GLRB, ARMH1, B9D1, IL5RA, RPLP1, TMEM231, TRAFD1, CDC42EP5, RUSC1, RPS8, HIRA, ITGAV, OSMR, HLA-DOA, SPRR2E, RHBDF2, EREG, PLPPR3, HACD3, HSP90B1, LRRC18, CLCF1, FAXDC2, GRN, SHC1, PRPF8, ZBP1, SLC23A1, LAMC2, SIDT1, SLC11A2, TP73, C1S, CXCL16, TNIP3, TOR1B, CFAP126, NME2, IFIT5, MYH10, CAVIN3, H3-3B, IFT56, IFT70A, CROCC, SAMD15, UNC119B, GTPBP1, EIF4EBP3, CLIC4, CXCL14, VEGFA, MCL1, P4HTM, FAM227A, DZIP1, CALML4, PDPN, TMBIM1, PRKDC, CAT, DNAAF3, THTPA, VSNL1, LRBA, IL2RG, ECT2L, LYN, MRPS18A, UTRN, AKR1A1, CRELD2, P3H2, DEPTOR, NCF2, PZP, GON7, S100P, PHLDA1, FGF1, HSD11B2, CAMK1D, CDKL1, ATP6V1B1, BSCL2, HDLBP, PSMA2, TMEM51, GIPC2, TRAF3IP2, CCDC34, REEP1, NUPR1, TMEM171, ALDH1A1, ADPRS, KLF6, APOBEC3G, TGM1, MYLK3, TIMP1, CSF1, ZNF584, NEURL3, TUBB4B, WNK2, ADAR, EIF4EBP2, MTNR1A, SPAG17, WFDC5, FSTL3, SPDEF, SLC22A16, SEMA3D, PIGG, LRP11, PARP3, LSR, BTG3, FMO5, RIIAD1, CDCP1, DCDC2B, PPP2R2A, ELF1, CFAP206, JHY, SPRR1A, SHISA5, AIF1L, STOX1, RAB15, IL7R, TNNT3, FAS, SLC4A8, USP13, DTX3L, PRELID1, ERMP1, IGSF10, CHMP5, KLHDC7A, ECM1, DZIP1L, NQO1, PIH1D2, CEACAM19, XRN1, SEMA5A, DNAJA4, SPATA7, PML, HSPA4L, DTNA, LDLR, CFAP263, PRSS8, GSTA1, EDN1, IER5, SMPD2, WDR93, ICA1L, RPGR, TPPP, ITGA3, MDH1B, BRIP1, BPGM, ZNF766, RSPH14, PRDM1, BTN3A3, PNPT1, REEP6, PDZK1IP1, HERC6, PLEKHG5, GJB4, KRT15, CD83, APOBEC4, CCDC17, ZBBX, HNRNPF, S100A7, PIGQ, COL1A1, PARP6, NABP1, IER3, TUB, CDC42EP1, TEX9, CXCL5, LRRC56, KMO, STOML1, PEG10, RAPGEF3, H4C3, TRIM14, CLMN, HIPK2, RPLP0, TCIM, KIAA1671, SOD2, ZCCHC2, IRF7, CCL15, ZDHHC1, PTGS2, EPS8L3, IFT74, ZSCAN18, ORAI2, MS4A8, PSMB9, CX3CL1, TBX6, JUP, SLFN12, KNDC1, NEK10, IFNL1, FUZ, GPD2, SDK2, EMC7, SPA17, SPACA9, RFX3, PLEKHN1, MGST3, SLC15A3, RNF130, RHOV, RPS3, H2BC21, H2AZ2, RFX2, SNAPC1, RBCK1, NUB1, LMO7, CFAP36, KIF3B, RNF31, RGCC, IL32, CCDC170, DNAH7, TPPP3, SLC16A1, SLC18B1, SBNO2, SAXO2, SH3GL3, ACAD11, TAGLN2, MTURN, ABHD6, PSMB8, BATF2, RPL21, EFNA1, TGFBR3, TEKT2, MOK, DZIP3, HLA-DPA1, KATNAL2, LCA5, NAALADL2, PRRX2, LMLN, CFAP46, KRT6A, LEO1, SPAG8, MCF2L, IKBKE, TENT5A, ARMC2, SPEF1, BHLHE40, STYK1, BBS9, SCN4B, GPRC5A, DBI, CRYM, MORN3, HLA-G, STK32C, FAM149A, PLAUR, C1orf116, BCL2L14, SPAG6, HESX1, CYP2A13, PACRG, PARP9, SLC9A4, RNF40, HK2, IFT80, TSPOAP1, CFAP299, CXCL2, SLC22A4, DNAJA1, SGF29, HOMER2, ACSL5, TCTN2, IFI44L, H3C11, MSMB, TRIM21, MR1, FDXR, AKAP6, ZNF710, NUDC, IFTAP, AJUBA, DYNC2I2, CSF3, IFIT1, ZDHHC23, FAM229B, ABCA2, ELL3, ADAM15, GCNT1, TINF2, AIM2, CCDC121, GPX4, CBY1, UBE2B, PARP8, H2BC12, KIAA0825, THEMIS2, TMEM132A, PPM1L, LRRC34, TMEM268, PSD3, CASP10, ATF5, MICB, IRAK2, DCDC1, CSTPP1, WRAP53, ULK4, RALGAPA2, VIM, IDS, EEF1G, LCN2, CFAP96, VWA3A, LDLRAD1, ISCU, POF1B, VIPR1, RPL15, ADD3, RICTOR, TMT1A, STX17, NWD1, PAX9, LOXL4, IFITM10, MAP1B, GCLM, IFT54, RHCG, ARL3, DGLUCY, PHF11, IFI44, CYB5D1, SQOR, OAS1, LRRC46, CXCL10, DRC7, ANKRD54, MORN2, BLTP2, MYO1D, BCAP29, KLHL6, C1GALT1, TMEM106A, PSME1, DMKN, NFE2L3, IDNK, TMSB10, MESD, CHI3L2, EML1, FFAR2, MKS1, ENSA, CPEB2, N4BP1, PELI2, DNAI7, STEAP4, PROSER2, SCD5, DRC2, BTN2A1, MMP15, ARMC3, CERKL, TNIP1, F3, DEFB4A, BMAL2, ODAD3, EDARADD, IFT172, PGGHG, TRIM55, RPL7, SPAG5, BPIFA1, CXCL3, AGRN, GADD45A, KLHL36, TMC5, KRT6B, TAGAP, DUSP7, TUBA1A, GAMT, HS3ST6, FRMPD2, SLCO4A1, HIPK1, ZC3H12C, CCND3, C2CD4A, CFAP65, PABPC1, KIF24, CA9, CETN2, MYCL, PIP, ADAP1, C20orf96, DESI1, TAPBPL, TSPAN19, RIGI, CACNA1I, DRC12, PRSS27, SH3BGRL2, HLA-C, RPGRIP1L, SPAG16, GRAMD2B, CXCL8, EFHB, MAN1C1, MYL12A, CIPC, AZIN1, HYDIN, STC2, CRYL1, TRAPPC6A, VAT1, CLTRN, RSPH3, SH3TC2, DNAAF19, PATL1, MX2, STRBP, ENTPD6, NDUFS8, DTX3, ADAM17, COL17A1, MTF2, SEMA3B, RPL12, RHOF, TOGARAM2, KIFC3, PPP1R18, BTG4, AMOTL2, CLEC7A, LRRC10B, RARG, PPM1H, KHDRBS3, AKR1C2, CRACDL, MAPK8IP2, TM7SF2, FHAD1, EIF2AK2, EEIG1, KIAA0040, CRIP2, DDX60, PHYH, VSIR, MAP6, BBOX1, NINJ1, CNGA4, MIPEP, BPIFB1, GAS2L2, PCGF5, NBEA, LRRC49, SLC35E2B, AQP5, EMP2, FBXO6, RPL23, FGD2, XDH, DUSP16, VLDLR, SCGB3A1, KANSL1L, RND3, SRD5A3, CTNNBL1, JAK2, PROCR, NOD2, SCD, ANKRD53, TEX26, NECTIN2, ZNF483, CLN8, FXYD5, GPT2, CCDC138, ANKRD45, PBX1, MFSD6, RRBP1, IFT57, CCDC33, TMEM62, SUN2, CIB2, CYRIA, MEIS2, CAPG, TTC12, ANGPTL4, CDHR4, SMDT1, KRT23, PTGES, DUSP18, RANGAP1, ETS2, STPG1, NAV3, PPARGC1A, MLF1, PPP1R16A, CFAP251, C2, CNTF, C21orf91, DNAAF11, TAP1, GRAMD1C, ALOX15B, DERL3, PNRC2, SLC6A6, NAAA, WARS1, NAMPT, CYP20A1, CCDC180, MSI2, SERPINB4, ZMYND15, LY6G5C, APOD, MAST4, CCDC74B, STAT1, MAML1, WHAMM, HEPHL1, SPRR2F, COL21A1, NEK5, TNFSF13, RLIG1, MMAA, TNFAIP8, AQP3, GSDMB, JUNB, UCP2, TMEM67, IFNL2, DNAH9, ENKD1, IFRD1, CDK18, STEAP3, PDE4B, TMEM40, BRD3OS, ITPKC, LRWD1, ERICH3, DNAH5, HACD4, CDHR3, AGBL5, TCN2, CEP126, THSD1, STOM, SLC28A3, NNT, CPT1B, TMEM140, ARB2A, BCL9L, BLZF1, HELZ2, BAK1, PRKRIP1, BCO2, ERO1A, DYNC2LI1, TMEM107, CORO6, CYP4B1, SPATA4, BMP1, PI3, TOP2A, FOXJ1, CFAP184, GRM7, CFAP73, PARP12, NMI, TET2, ACACA, ARHGAP18, AGL, VCAN, CLCN3, PSME2, HAPLN3, FAM81A, TTC16, SLC2A6, H4C5, RFFL, CWH43, SLFN5, AVPI1, GSDMC, PMAIP1, SLC47A2, FAM168B, KIF3A, AGR3, RGS2, H4C2, RAB11FIP4, SORCS2, CSTB, RIPOR2, EEF2K, KDM7A, KCNS1, CYP51A1, CLDN16, DLEC1, CEACAM1, ZFYVE26, VEGFC, PLAAT2, IQCK, RTP4, TSC22D4, MX1, ZNF410, CIMIP2B, EIF3L, ALPL, PSMA3, IFT25, FUCA2, HLA-DPB1, SPRR1B, ARHGEF37, CYP2J2, BCL2A1, CD68, WDPCP, AKR7A2, HSPBP1, DNAAF4, HSD11B1, SLC52A3, BIRC2, HERC5, ICAM1, TIPARP, DCP1A, BBS1, RPL4, CDC20B, GPATCH3, ADAM8, IFT140, ANKMY1, GTPBP2, RPS4X, CFAP69, GPR135, SULT2B1, TIMP4, VWA2, DNALI1, NFKBIZ, DRAP1, SFN, CFH, GSR, C7orf57, MUC21, LRGUK, LXN, WASL, ZNF664, P4HB, RPS3A, STX11, STAT2, C2orf81, THBS1, ADAMTSL4, FAM131B, PPIL6, PHGDH, RSPH1, CCDC148, RUVBL1, RUVBL2, PRR29, IRAG2, WDR19, STX2, TXNIP, TRIM31, CFAP119, CIBAR2, C1QTNF1, MXD1, PTPN12, ID1, TBC1D16, PLEKHA4, ABCA13, NEK2, WWTR1, FSIP1, ODAD1, WDR49, DUSP6, COL28A1, ANOS1, CA11, C22orf23, SLC16A3, SYT8, C3AR1, INSR, CMTM7, ELAPOR1, CEL, DNAI3, IL36G, RND1, ADRB2, PCYT1B, IDO1, EFCAB10, MIER1, MTSS2, IFI30, MYCBP, TCF20, STARD4, IGF1R, GCH1, ZDHHC11, SPATA18, ECRG4, RAB8B, STK33, EFNB3, METRNL, TNFRSF6B, DNAI4, SERPINA3, CSRNP1, FGD6, PIERCE1, FUT6, RNF169, POU2AF3, SPATS1, PPFIBP1, SHISA2, TMTC1, TFCP2L1, STOML3, C9orf152, EPS8L1, HLA-F, SERPINB1, CFAP161, KLHDC7B, APOBEC3A, CCDC184, CFAP47, CD274, IFI27, TBCEL, RCAN3, VPS13C, RELB, CARD16, CKAP4, FAM161A, FTL, IFIT3, SLC27A2, LGALS9, ATRN, MCFD2, KCNRG, MAK, LRRC71, SMCHD1, TEKT3, ABCD1, IFIT2, NT5DC2, CFAP157, SLC39A8, ANKRD65, FAM47E, TRIM22, C6orf62, MOV10, PARP14, FRS2, ST6GALNAC6, CFAP92, TNFAIP3, H3C6, TSGA10, CLDN3, SPEF2, DNAJC10, NME5, SERINC5, TTC39B, DYNC2H1, USP15, NRIP1, NECAP1, GBP5, LRRIQ1, DPCD, TINAGL1, MYEOV, SACK1A, IQCE, GRINA, RIN2, CFAP70, OMA1, SNRNP200, HSD11B1L, FCHO2, PLCB4, NT5E, LGMN, CALHM5, TMEM165, CDK1, TTC3, AKR1C1, ACAD8, TM2D2, DNAH2, IL6, WEE1, ICAM2, IGFBP5, TNFSF10, BAIAP3, CEACAM5, RAB6B, CBX5, SERPINE2, LTBR, KIF27, RIMS1, RSPH4A, FBXO36, H2AC6, SOCS2, BIRC3, IFT122, FRAS1, C6orf118, CCDC157, AGO2, FST, NCSTN, LRRC45, PABPC4, SPON2, EYA2, ERP27, TAOK3, PLSCR1, STXBP1, DNAH6, ACP5, CABCOCO1, SMIM14, CYP2F1, CFAP210, ANKFN1, OAS3, CCDC191, ANXA3, LAG3, RAB8A, CRYBG2, BTN3A1, PCCA, CILP, IL1A, EBI3, YEATS2, HLA-E, FGF2, CENPF, TREM1, SUSD3, AK8, CEP162, MDK, LY75, CAPN3, TP53I3, FYB1, TMEM232, ODF2, SPATA33, TTLL5, ITGA5, IL1R2, ARL8A, CFL2, AK9, NMNAT2, MT1M, MELTF, SDHC, CCDC81, FLACC1, CYSTM1, CCDC146, CFAP45, ITPR1, MPZL2, XPO1, UBXN10, CXCL9, DYNLT2B, STAT5A, CAPS, WLS, PTPRH, RASGRP1, CDC14A, ABHD2, CFAP107, PRKD2, CCNA1, MLKL, SHMT1, DKK1, DAB2IP, HS3ST1, DDB1, PLEK2, IFITM2, IFITM3, HSPA6, COA1, GPD1L, C1orf87, DHX58, FITM2, DGCR6, PLOD3, ZMYND12, IL4I1, CIMIP1, DENND6B, DYDC1, PCDH1, FAT1, ARAP2, SCEL, RAB43, GULP1, MMP28, ELOVL7, PLCE1, TBC1D8, WDR90, UNC93B1, PTPRF, IFNGR1, DNAH10, NOS2, TRIM5, UBD, KIAA1549, SNX6, DCBLD1, S100A12, CDH3, SCAMP5, APOO, EEF1B2, FUS, NOX1, DUSP5, SAP30BP, RNF114, SAPCD1, RABL2A, AHNAK2, MAPK8IP1, STOX2, APOL3, SERTAD1, PITPNM1, PPP1R16B, CELSR1, LZTFL1, TCIRG1, NADK, RSAD2, CFAP300, SLAMF7, LRRIQ3, ARMC9, CASP4, ENPP4, CYBRD1, PGCKA1, OASL, DYDC2, GLRX5, EMP3, ACE2, H1-0, IFI35, CCDC89, VNN1, ISG20, DDX60L, MYEF2, KRT24, SLC26A9, WDR31, VWA7, CC2D2A, EFCAB6, RNF213, ISG15, ENDOG, HAGHL, SLC1A4, SMG7, DNAL4, SRC, CMPK2, ZFAND2A, H3C13, RIPK2, S100A8, WDR54, FOS, EHD1, PRKX, IFT52, ENPP5, MTMR11, CRB3, FBXW9, TNFRSF10D, SNRK, SOX15, PI4K2B, ZC3H12A, PRSS22, AHNAK, LAMP3, ANTXR1, GET1, WDFY1, CAPSL, APBB1, SPTBN2, MASTL, MDFI, SP110, CFAP90, GCNT3, ZCWPW1, KLHL23, NCCRP1, SERPINB3, CAPS2, SAT1, TTC9, KIF19, GRIP2, GSDMD, NPHP1, SMCR8, C6, ACP2, TSPAN6, SH3BP1, TMEM94, TNFRSF10A, ANKH, CFAP52, C10orf67, TENM4, RIBC2, G0S2, FBXO15, CCDC190, VWA3B, NECTIN4, TMEM63C, APOL1, OLFML2A, TLR3, MNS1, EHD4, TNFRSF25, RNF122, TNFAIP2, UBA6, GLB1L2, FARP1, ROPN1L, PEA15, SPOCK1, CFAP61, CLIC6, ARHGAP17, IFT38, TMEM9, CFAP20DC, IFNGR2, HSH2D, HLA-A, EFHC2, TFPI2, APOBEC3D, NEDD4, NGEF, TMX1, SNAI2, LDLRAD4, HBEGF, LRRC73, CIMAP1B, CFAP141, RRAGD, GPBP1, CAPN9, USP25, PTK2B, AFDN, DNAL1, SLC16A12, LAMB1, WBP1, SAA1, SNED1, ANKIB1, TNFRSF21, EPHX3, DNAH11, APIP, RPL5, BST2, DZANK1, RPL3, IFT46, USP18, CXCL1, WDR35, ZNF841, CCDC74A, FABP4, NUDT3, LGALS3BP, CLU, IFT88, RGS20, CYB5R2, DRC1, DPP4, PSTPIP2, CLDN8, C22orf15, ALDH7A1, PIM3, TNFRSF19, CD2AP, FSD1L, ZMAT3, INTS7, PIGR, SMARCA2, PRKAR1A, DDIAS, CMTR1, TMEM92, PPP2R5B, TNF, XAF1, ASPHD2, CALM1, TRANK1, PLEKHA2, APOL4, TDRD7, RABGGTA, H3C4, FNDC3B, PGLYRP3, SCO2, TTLL10, ANKRD37, TMCC2, EPN3, DAW1, ALMS1, PELI1, SSBP4, RBKS, NAT14, CD38, SORT1, CCN2, TBK1, ZHX2, SARAF, KDM2A, TYMP, TMEM190, RPS6KA2, ALOX15, DUOX2, DNAI1, RGS14, ADH1C, SDCBP2, ALDH3B1, STARD5, GPR162, HHLA2, SBK1, PPM1K, SERPING1, DNAJB13, C16orf89, TACSTD2, C4orf33, TMEM229B, SPATS2L, PRADC1, FOSL2, SAMD9L, SRCIN1, FN1, ANKFY1, OGFR, ASF1A, MED13, IRAK3, AGAP1, CEP72, MALL, DRC9, DNAI2, ETV7, DENND3, CLMP, MYL9, SP100, PPA1, FEZ2, PSENEN, EFHC1, S100A7A, MROH9, KLHDC9, ABI3BP, ENO4, MRAP2, MEN1, BBS12, MAP3K10, ACYP1, AGBL2, CBX4, PLTP, DNAAF8, MAP3K13, EIF3F, CD7, SPATA13, B2M, CAP2, TNFSF13B, UBE2L6, OVOL1, RHOU, RPL26, CLEC2B, CXCL11, COXFA4L3, TUBA4B, MAPK15, SELENOP, ITSN2, PHTF1, BBOF1, CLCA4, CDC20, SHROOM3, GBP2, KLHL18, ATP1B1, UGDH, AKAP14, DRC5, FAM184A, HDAC7, IGFBP6, CCP110, CCDC60, CRELD1, CHAC1, KRT13, DNAH12, ENKUR, CHST9, NEK11, RPS6, SCARB2, ARHGDIB, ATP10B, HCN4, APOL6, AK7, CTSS, CFAP144, PSMA6, NHSL1, SLC25A30, GABRE, VSTM2L, ZG16B, NME9, SLC6A8, MAP1A, CACNG4, AKAP9, NSMCE1, ADM, SPATA6L, KRT78, RPS16, HECTD1, LIPA, PFKFB4, PTK6, CCDC39, ACBD7, EDNRA, CCL20, CDC25B, CYP27A1, ABHD12B, SLFN13, DNAAF1, TMEM212, UFC1, RRAD, LRP10, GBP1, IDH2, HLA-B, GBP4, FLRT3, PARP10, GBP3, PDCD1LG2, DAPP1, PLK2, CLXN, ANPEP, C16orf46, DYNLRB2, BBS5, FLNC, SAMD9, BCAS1, EPHX1, PAMR1, BTG1, IQUB, LDHA, CFAP43, DRC3, SYAP1, RNF19B, TACR1, SYNE1, TRIP10, TTC29, LTB, ZMYND10, PNLIPRP3, DTHD1, PIK3AP1, HEATR5A, MPV17L, SLC4A7, PROSER1, RUBCN, ATPSCKMT, KIF9, MMP1, ATF4, INPPL1, CFAP91, WDR38, GLRX, TEKT4, LAP3, CXCL17, ARHGAP27, PPOX, NOCT, CGAS, CIMAP3, DCLK1, PHKB, DUSP10, SBDS, DMD, RET, C10orf95, DNAH3, NLRC5, PRKCA, RBM24, ODAD2, SAMHD1, RGS22, SPATA17, CASP1, EFCAB12, IFT22, ZNFX1, SLC6A11, SLC9D1, SH3TC1, ZDHHC14, SLC6A14, MYD88, OPN3, KCTD17, SLC25A6, ABCD3, C12orf75, CYP2A6, OPTN, HIGD2A, BBC3, TLR2, BCAT2, UBALD2, KIAA0319, SLC25A28, CCL22, SELL, SLC7A2, NAPA, TMEM50A, MYLK, SHFL, SP140L, LRP2BP, MT2A, CFAP57, TLE4, CD47, SDR16C5, ST14, CRIP1, TSPAN1, GAN, DOCK8, SERPINB7, CFB, SYTL1, CEP41, DAPK1, CCL5, CFAP298, HERC2, PDPR, MORN5, GRAMD2A, H4C4, PLAC8, CCDC68, RBFOX2, EXT1, FAM171B, EFCAB11, ATP10A, CNP, RFX5, SLC26A4, GANC, PSMA4, STRIP2, C1R, CD55, ACO1, PTN, GGA3, TNC, MCIDAS, ENAH, FERMT1, EDIL3, PAIP2B, KHNYN, RCN1, AMOT, MAP3K19, CEBPD, TRIM25, CHCHD6, APOBEC3F, DIXDC1, MARVELD1, LMNTD1, IFI16, DAPL1, B9D2, MOB3C, NFKBIA, MINDY4, RP1, MARCKSL1, EPHA2, GAS7, ASIC1, NDUFA3, PI4KA, SPAG1, UBA7, PCDH19, CCDC40, PROS1, RSPH9, FOSL1, ESPN, DUOXA2, NFKBIE, CFAP53, CLEC1A, MSMO1, SLC16A14, ODAD4, RPS21, TTC21A, LY6E, SRGN, DDAH1, CCDC13, RIBC1, C17orf67, CATIP, FILIP1, GPSM2, NUP62CL, CFAP74, DYNLT5, AGO1, TCP11L2, TRIB2, ITM2B, CERK, CES1, KATNB1, IQGAP2, PPIB, PKIG, RAB27B, PLEKHB1, IFFO2, VCF2, CFAP276, CFAP100, BTC, CHST6, CDH6, RPS10, CD40, PRDX5, FAM81B, IFI6, TSTD1, LMCD1, IRF9, ZNF107, TCTN1, LIAT1, NOD1, DPP8, PCM1, ABCA12, CCDC57, RND2, LAMC1, PAQR4, RPS23, PGLYRP4, ALDH3A1, MSH3, PTPRS, TTLL7, GLB1L, GJD3, HES4, ZNF618, BRD2, CHI3L1, TEKT1, SLC25A5, ANKRD42, SRI, ACSS1, ERP44, FBXO39, NFKB2, CD164L2, PTRHD1, DNAAF6, RSPH10B, DNAJB11, DHRS7, CCNDBP1, SPATA6, TRIM38, FOCAD, SORL1, EFHD2, CAPNS1, IL15RA, LRIG1, NAP1L1, IFT43, RPS27A, ZNF474, MMP9, MUC15, LMF2, LRRC43, EEF2, FAM216B
